Paper: PMC9373355
Source: Rummagene, which extracts columns of genes from supplementary tables. Genes are given as human symbols even where the study used another organism, and not in the table's order.

Column: 13073_2022_1088_MOESM2_ESM.xlsx-Table_S1-Unnamed_1; 13073_2022_1088_MOESM2_ESM.xlsx-Table_S1-Unnamed_2; 13073_2022_1088_MOESM2_ESM.xlsx-Table_S3-Table_S3_Gene_level_summary_statistics; 13073_2022_1088_MOESM2_ESM.xlsx-Table_S3-Unnamed_1; 13073_2022_1088_MOESM2_ESM.xlsx-Table_S3-Unnamed_8
Caption: We identified 46**2**  Additional file 2: Table S1. Sex-specific eQTLs. Table S2. Summary statistics for eQTLs in binding sites for estrogen receptor genes. Table S3. Gene level summary statistics. Table S4. Wilcoxon test P-values for mean sex differences in cellular composition. Table S5. Wilcoxon test P-values for mean sex differences in principal components. Table S6. Levene test P-values for mean sex differences before and after correcting for principal components. Table S7. BIOS results for the sex-biased eQTLs found in Yao et al [PMID: 24242183]. Table S8. BIOS results for the sex-biased eQTLs found in Kukurba et al [PMID: 27197214]. Table S9. Replication analyses results - SHIP-Trend cohort. Table S10. PheWAS for top sex-specific eQTLs. Table S11. Independent SNPs associated with WHR. Table S12. Independent SNPs associated with testosterone. Table S13. Sex-stratified TWMR results for testosterone. Table S14. Sex-stratified TWMR results for WHR. Table S15. Sex specific causal genes for WHR and testosterone
Genes (16): ATIC, CDIP1, LCMT2, MAST3, MYT1L, NOL9, PPFIBP2, PSMD5, PXDN, RBL2, SLC24A4, SLC35A1, SYCP3, SYT5, TMEM107, ZNF718

Column: 13073_2022_1088_MOESM2_ESM.xlsx-Table_S9-Unnamed_1; 13073_2022_1088_MOESM2_ESM.xlsx-Table_S9-Unnamed_2
Genes (6): MYT1L, PPFIBP2, PSMD5, RBL2, SLC24A4, TMEM107

Column: 13073_2022_1088_MOESM2_ESM.xlsx-Table_S10-Table_S10_PheWAS_for_top_sex-specific_eQTLs
Genes (7): CDIP1, MAST3, NOL9, PSMD5, RBL2, SLC24A4, SLC35A1

Column: 13073_2022_1088_MOESM2_ESM.xlsx-Table_S11-Unnamed_8
Genes (328): AAGAB, ABCA1, ABHD5, ABITRAM, ACAD9, ACP3, ACSS1, ADHFE1, AFF4, AHNAK, AKIP1, AKR1C1, AKTIP, ALG10, ANK3, ANKFY1, APOBR, ARF3, ARID4A, ARID5B, ARL14EP, ARL17A, ASCC2, ASTN2, ATG7, ATRAID, BANF1, BBS4, BCCIP, BHLHE41, BMAL1, C16orf54, C19orf12, CAB39L, CALCRL, CAMTA1, CASP7, CAVIN1, CCDC92, CCT3, CCT8, CD180, CDC42BPB, CEBPA, CEBPG, CELF2, CENPQ, CEP70, CHRNA2, CMIP, CNIH4, COMMD4, COPZ2, CORO1B, COX5A, CPEB4, CPED1, CRY2, CSGALNACT1, CTNNA1, CTNNAL1, CTSF, CTSW, CTTNBP2, CYB5R1, DAAM1, DCP1B, DCXR, DDX31, DDX55, DENND1A, DEXI, DKK3, DLK1, DNAJA3, DNAJC27, DPY19L3, DPYD, DRG2, DTX2, DYM, DYNLT5, EBPL, EIF2B1, EIF4E, EIF4G3, ELL, ELOVL4, ELP6, EPHA4, ETV5, FAM114A2, FAM13A, FAM177B, FAM3B, FAN1, FCHO2, FDX1, FHL3, FIBP, FOXN2, GALNT4, GBE1, GDI2, GIN1, GPCPD1, GPD2, GRK6, GSS, GUF1, H2AX, HAUS8, HELZ2, HES6, HIC1, HLA-DQB1, HLA-DRB5, HMGB1, HMGCR, HOXA5, HOXB2, HOXB4, HOXB7, HOXC5, HP, HPCAL4, IFT122, IKZF1, IL32, IQCN, IRAG1, ITGA5, ITIH4, ITPKA, KCNAB1, KCNJ15, KDELR2, KIAA0040, KIF5B, KLHL26, KPNA3, KREMEN1, L1TD1, LACTB2, LEPR, LIMD2, LIMK1, LIN7C, LIPT1, LONRF2, LPAR1, LPIN3, LRFN2, LRRC25, LRRC28, LRRFIP2, LYPD2, LYPLAL1, MAD2L1BP, MAP2K5, MAPK14, MARCHF5, MDM4, ME1, MEF2C, METTL13, METTL18, MGAT1, MGMT, MGST2, MICOS10, MKRN2, MLST8, MMS22L, MON1A, MON1B, MRPS6, MSH6, MTCH2, MYL6B, MYO15B, NAALAD2, NCK1, NCOA1, NCOA7, NDUFAF3, NECTIN2, NEGR1, NFE2L3, NFIL3, NFIX, NINJ1, NIPSNAP3A, NKAPD1, NKX3-1, NOB1, NOC3L, NOP58, NPHP3, NRP1, NSD3, NSF, NTNG1, NTNG2, NUDT6, OAF, OGFOD2, OPRL1, PABPN1, PAX8, PBX3, PDCD6IP, PEAK3, PEPD, PEX19, PEX6, PHF23, PHTF2, PLA2G4C, PLEK, PLEKHG3, POLR2J, POLR2L, PPARG, PPP1R17, PPP2R1B, PPP4C, PRKCD, PRR5L, PRXL2B, PSMD9, PTGFR, RAI1, RANBP17, RAP1A, RAP1GAP, RBPJ, RCVRN, REEP3, REEP5, RFX7, RGS12, RGS17, RNF146, RNF34, RPA1, RPL22L1, RPN1, RREB1, RSU1, SDC2, SEC31B, SELENON, SELL, SEMA4D, SH3PXD2B, SH3YL1, SIDT2, SIPA1L1, SLC16A3, SLC25A39, SLC2A5, SLC35D4, SLC38A11, SLC5A11, SLC71A2, SMARCAD1, SNRPC, SNRPD2, SNX10, SNX2, SORT1, SP110, SPATA2L, SPCS1, SPSB1, SS18L2, STAT5A, STK24, SYTL2, TBC1D2B, TCEA2, TCEA3, TCP11L2, TET2, TEX10, TFG, TMCC2, TMEM165, TMEM176A, TMEM18, TMEM223, TNFAIP8, TNFRSF25, TPCN2, TPGS2, TRRAP, TSEN2, TSHZ2, TSLIG2, TTLL3, TUBB6, UBALD2, UVSSA, VARS2, VEGFA, VPS13C, VRK2, WAPL, WARS2, WDR11, WDR41, WDR5, WDR91, WRN, XBP1, ZBED11, ZBED5, ZC3H4, ZFP36L1, ZMYND8, ZNF101, ZNF23, ZNF280D, ZNF493, ZNF540, ZNFX1, ZNHIT6

Column: 13073_2022_1088_MOESM2_ESM.xlsx-Table_S12-Unnamed_8
Genes (128): ABHD15, ACAP1, ADO, AFF1, AKR1C3, APOBR, ASGR1, ASNS, ATP5MJ, ATP5MK, ATP8B4, ATRAID, BABAM1, BAG4, BORCS7, BUD23, BYSL, C11orf21, CD68, CDC42SE1, CEP85, CEP85L, CERS5, CNNM2, CNTROB, CPA5, CRTAM, CYB5A, CYP2S1, DMXL2, DOK7, DPCD, DYNLT2B, EIF4E, FOLR3, FTH1, FTL, GIMAP2, GPN3, GRK4, HACE1, HERC4, HOXB2, HSD17B11, ICAM1, IFI27L1, JMJD1C, KIF27, KLHL3, LY6E, MGAT3, MPDU1, MRE11, MRPL21, MRPL33, MTCH2, NAA38, NDUFS5, NECAB2, NLRC4, NOSIP, NR3C2, NRBF2, NUDT2, OSER1, PFAS, PITPNB, PLAAT3, PLIN2, PLPP3, POLI, PPARA, PRMT6, QSOX1, RBKS, REEP3, REX1BD, RHNO1, RNF227, RPA1, RRP15, RTKN2, RXRA, S100Z, SAAL1, SAE1, SAR1B, SCMH1, SEC11A, SENP3, SERF2, SF3B5, SIX5, SLC5A6, SRP14, STAG1, TCEA2, TCF25, TET2, TFR2, TMEM102, TMEM94, TNFSF10, TNFSF12, TNFSF13, TRAPPC4, TRIM24, TRIP4, TRPM7, TSEN2, TTC27, TTC32, UBR1, UGT2B11, UIMC1, ULK4, USP40, UTF1, VPS35L, YIPF3, ZBTB10, ZBTB4, ZCCHC14, ZNF101, ZNF555, ZNF654, ZNF823, ZSCAN21

Column: 13073_2022_1088_MOESM2_ESM.xlsx-Table_S13-Unnamed_1; 13073_2022_1088_MOESM2_ESM.xlsx-Table_S13-Unnamed_2
Genes (28): ABCC1, AP4E1, CLN3, CRIP3, DDT, EIF2AK4, FGFR1, HMGN2, ICAM5, LCMT2, LRRC37A2, MRE11, MRPS7, NSMAF, NT5C2, NTAQ1, PCCB, PRMT6, RHD, SIRT1, SNX11, SPAG1, TECPR1, TMEM50A, TRIP6, TUFM, VAMP3, WARS1

Column: 13073_2022_1088_MOESM2_ESM.xlsx-Table_S14-Unnamed_1; 13073_2022_1088_MOESM2_ESM.xlsx-Table_S14-Unnamed_2
Genes (25): AKIP1, AKR1C2, EML3, ESYT2, IDUA, INO80E, INTS5, IQCN, ITGA9, KANSL1, MAPK3, NEO1, NT5C2, PLA2G4B, PPIP5K2, RPAP1, SCAP, SGF29, TAGLN, TBX6, TRIM73, TSHZ2, USP53, WARS2, WASHC3

Column: 13073_2022_1088_MOESM2_ESM.xlsx-Table_S15-Unnamed_1; 13073_2022_1088_MOESM2_ESM.xlsx-Table_S15-Unnamed_2
Genes (12): AKR1C2, EIF2AK4, EML3, HMGN2, ICAM5, LRRC37A2, MRE11, NSMAF, NTAQ1, SPAG1, TECPR1, TUFM
